Gene lists read by software from the paper's tables and supplementary files (Rummagene). Names were converted to human gene symbols, whatever the organism studied; row order is not kept.

Genes (13): PRDX1, KPNB1, KPRP, RBBP8, HSPA1A, KCTD20, KIAA1217, EEF2, DSG1, RAN, KIAA0586, NFYB, RPL4
Column: sciadv.adw3717_sm.pdf-6-CFL1

Paper: PMC12533646
